Gene lists read by software from the paper's tables and supplementary files (Rummagene). Names were converted to human gene symbols, whatever the organism studied; row order is not kept.

Genes (11): PSMA2 PSMD11 PSMC2 PSMC5 PSMD2 PSMB1 PSME2 PSMF1 PSMB4 PSMB2 PSMC3
Column: Table1.xlsx-Supplemental_Table_2-Differentially_expressed_human_proteasome_subunits_in_EV_samples

Genes (15): CCL2 CCL20 EBI3 TNFRSF9 CXCL10 IL18R1 MX1 IL32 CSF1 IL11RA IFITM1 CCL4L2 IFIT1 CXCL1 OSMR
Column: Table1.xlsx-Supplemental_Table_4-Unnamed_1

Paper: PMC12146344
